Paper: PMC11329746
Gene lists read by software from the paper's tables and supplementary files (Rummagene). Names were converted to human gene symbols, whatever the organism studied; row order is not kept.

Column: CTM2-14-e70005-s001.xlsx-Sheet1-Supplementary_TableS3_Gene_lists
Genes (20): ACTA2, ACTC1, CALM1, CALM2, CALM3, CAMK2D, MYL2, MYL3, MYL4, MYL5, MYL6, MYL7, MYL9, MYLK, PDE4B, PDE4D, PDE5A, RHOA, ROCK1, ROCK2

Column: CTM2-14-e70005-s001.xlsx-Sheet1-Unnamed_5
Genes (15): ADM, CALCA, NOS1, NOS2, NOS3, PPP1CA, PPP1CB, PPP1CC, PPP1R12A, PPP1R12B, PPP1R13L, PPP1R14A, RAMP1, RAMP2, RAMP3
